Gene lists read by software from the paper's tables and supplementary files (Rummagene). Names were converted to human gene symbols, whatever the organism studied; row order is not kept.

Genes (14): CD14, CD34, CD4, CD8A, CDH5, CEACAM8, GP9, GYPA, ITGA2B, ITGAV, ITGB3, PECAM1, PTPRC, SELE
Column: jcmm0016-1365.nxml--Antigen
Caption: between cell surface and MP surface. The most commonly used antigens are listed in **Table 3**  Non-exhaustive list of antigen markers used for MP cell origin determinationCD41CD42aCD42bCD61CD31*CD62ECD34CD51*CD105*CD144CD235aCD45CD14CD66bCD4CD8

Paper: PMC3823207
